Source: Rummagene, which extracts columns of genes from supplementary tables. Genes are given as human symbols even where the study used another organism, and not in the table's order.

Genes (6): ADAMTS2 DAAM2 FLT3 MDGA1 RAB36 STAC2
Column: ACR2-4-671.nxml--Symbol
Caption: gene with the greatest expression was PCSK9 (log‐fold change 23.62; P = 5.17 × 10−2**4**)  The 15 most underexpressed genes in subjects with JDM at baseline visit relative to healthy age‐matched controlsMTND1P23KLRB1KLRF1PRSS53TPM2HOPXSCART1GZMKSFI1PRSS22IL11RACDHR1NPR2TRDCXCL2

Paper: PMC9374052
